Gene lists read by software from the paper's tables and supplementary files (Rummagene). Names were converted to human gene symbols, whatever the organism studied; row order is not kept.

Genes (18): STEAP3 CXCL2 SLC2A14 HBA1 GPT2 CBS SLC2A3 TFRC SLC3A2 GDF15 KLHL24 HSPB1 MAP3K5 AURKA BLOC1S5 IL6 NNMT TXNRD1
Column: fcvm-10-1078290.nxml--Maker_gene
Caption: and 25 downregulated genes. The classification of the 42 ferroptosis-related DEGs is shown in **Table 1**  Classification of 42 ferroptosis-related DEGsAKR1C2HSPB1NQO1SLC3A2SCDFADS2STAT3PMLCDKN1AENPP2FHCBSARNTLJUNZFP36

Genes (12): ATM TFRC IDH1 DPP4 PRKAA1 ULK2 TNFAIP3 FBXW7 BECN1 SLC38A1 MAP1LC3A MTDH
Column: fcvm-10-1078290.nxml--Driver_gene

Genes (15): SLC3A2 CDKN1A SCD BMAL1 JUN HSPB1 NQO1 FH STAT3 FADS2 CBS ENPP2 PML ZFP36 AKR1C2
Column: fcvm-10-1078290.nxml--Suppressor_gene

Genes (5): IL6 ATM MAP3K5 STAT3 JUN
Column: Table_1.DOCX-1-Gene
Caption: Kit (Takara, Dalian, China) following the manufacturer’s instructions. The primers used are shown in **Supplementary Table S1**  Click here for additional data file

Paper: PMC9989975
